Paper: PMC12651802
Source: Rummagene, which extracts columns of genes from supplementary tables. Genes are given as human symbols even where the study used another organism, and not in the table's order.

Column: main.nxml-Table_2-Marker
Genes (15): C5AR1, CD14, CD19, CD4, CD7, CD8A, CLEC4C, IL10, IL13, IL4, IL5, IL6, KLRB1, NCAM1, THBD

Column: mmc1.pdf-0-Unnamed_1
Genes (14): CD14, CD4, CD7, CD8A, CLEC4C, NCAM1, PTPRC, THBD, TLR2, TLR3, TLR4, TLR7, TLR8, TLR9
